Paper: PMC7066375
Gene lists read by software from the paper's tables and supplementary files (Rummagene). Names were converted to human gene symbols, whatever the organism studied; row order is not kept.

Column: mmc2.xlsx-default-Ensembl_ID; mmc2.xlsx-default-Gene_Symbol
Caption: are derived from RNA-seq analysis performed on hESCs and hESC-RPE. Please refer to Excel **Table S1**  Table S1. RNA Sequencing Data Presented in Figure S6D
Genes (26): NANOG, MERTK, EZR, VEGFB, OTX2, SERPINF1, PAX6, CRABP1, ITGB5, CD81, ANXA2, PROS1, RPE65, TYR, MITF, LAMP2, MYO7A, CTSD, GAS6, ITGAV, VEGFA, TLR4, RLBP1, VEGFC, BEST1, POU5F1

Column: mmc2.xlsx-Sheet1-Ensembl_ID; mmc2.xlsx-Sheet1-Gene_Symbol
Caption: are derived from RNA-seq analysis performed on hESCs and hESC-RPE. Please refer to Excel **Table S1**  Table S1. RNA Sequencing Data Presented in Figure S6D
Genes (26): OTX2, CTSD, EZR, MYO7A, TLR4, SERPINF1, ANXA2, PROS1, ITGB5, RPE65, VEGFC, BEST1, TYR, VEGFA, VEGFB, RLBP1, MITF, MERTK, ITGAV, LAMP2, CD81, PAX6, GAS6, POU5F1, SOX2, NANOG
